Gene lists read by software from the paper's tables and supplementary files (Rummagene). Names were converted to human gene symbols, whatever the organism studied; row order is not kept.

Genes (5): LOX, LOXL1, LOXL3, LOXL2, LOXL4
Column: JCLA-34-e23538.nxml--Genes
Caption: in OC patients undergoing platinum‐based chemotherapy, taxol‐based chemotherapy, and taxol + platinum chemotherapy (Table **6**)  The prognostic values of LOX family in ovarian cancer patients with different chemotherapeutic treatmentsCasesLOXContains taxolContains taxol + platinLOXL1LOXL2LOXL3LOXL4

Paper: PMC7755792
